Paper: PMC10621207
Source: Rummagene, which extracts columns of genes from supplementary tables. Genes are given as human symbols even where the study used another organism, and not in the table's order.

Column: 13073_2023_1239_MOESM2_ESM.xlsx-Table_S4-Table_S4_The_228-gene_HRD_signature_with_centroid_templates_for_each_group_developed_using_the_TCGA-BRCA_training_cohort
Caption: ‘signature phenotypes’. According to finite mixture modelling, the ICGC cohort could be grouped into **2**  Additional file 2: Supplementary Data Table S1. Mutational signature phenotype clustering of the ICGC breast cancer cohort. Table S2. HRD classification and signature phenotype assignment of the TCGA-BRCA cohort. Table S3. ANOVA analysis of hypoxia levels as a function of ER, BRCA-defect, and HRD status in the TCGA-BRCA cohort. Table S4. The 228-gene HRD signature with centroid templates for each group developed using the TCGA-BRCA training cohort. Table S5. The reduced 26-gene HRD signature with importance values calculated using a graph attention network. Table S6. HRD scores and PRISM values of PARP inhibitor sensitivity for 26 breast cancer cell lines obtained from the Cancer Cell Line Encyclopaedia
Genes (227): NKIRAS2 LRRC37A3 ZNF10 PRR15L JUP SLC39A11 FANCI IP6K2 PRKCZ FADS2 CKS2 MEGF6 SQLE DZANK1 BRCA1 FBXO32 POLG TMEM191B FRZB ASB7 THOC3 GDPGP1 USP13 FN3K MTBP SNX10 CD109 DNAAF11 UBE2E3 BRCA2 SNRPA1 STK11IP ALS2CL WBP2 DHX36 ANKRD30A COPG1 PCDH1 PTGES EXT1 SENP2 UBXN10 PLA2G6 CD40 LYRM9 DTWD2 IRX6 AARD MIF4GD ARPIN PDCD4 SAMD12 PRAME AKR1B1 NEK8 CD44 PPIL3 IRS1 VLDLR IPO5 ALYREF PGAP3 PNPLA2 SCRN1 FAM135A CA13 TMEM120A PHF11 GLB1L2 BAALC PPFIBP2 TACO1 TPD52 SLC35D4 TEX30 FXYD5 SLC4A11 TMEM198 SPA17 FMNL1 MOCOS DCUN1D5 PCP4 SYNE4 CPNE7 CITED4 GABARAP RRAGD SYTL1 SIMC1 TTC19 TMUB2 VAV3 BET1L SOCS3 SLC25A29 TEAD4 ZNF583 FBXO2 DCAF7 UNC119 FN3KRP ATP6V1E2 ZBTB18 ZNF419 HAPLN3 PECR FRG1 SYK SORBS2 FHIT WASF1 NGRN TMEM139 RPTOR LRRC56 MXRA8 AEN AREG DALRD3 RCCD1 EBPL ING1 RNH1 CNFN PRC1 MT1G CLMP MAL2 LRRC8E JAG2 MAGEF1 PVR ME3 F12 RABGAP1L TOP3B NPTXR LARP6 TSSC4 ATP6V1C1 GPX7 RASL12 FAM174A ACAN PCDHB4 TFDP1 CRACR2B SMKR1 EFTUD2 NCF1 EVPL SIGMAR1 APEH N4BP2L2 CARS2 ARMC7 CXCL17 HDDC3 ZNF718 TCN1 MFGE8 FAM110A ALDH1B1 INPP5K ACLY IRS2 RIC8A BCKDHA SEC14L1 LAG3 C1orf210 YWHAE KLHDC9 NUP210 SH3YL1 MAP9 OGFRL1 ZNF592 COG3 ZNF605 NFATC1 UNC45A BOLA2B CARD14 C16orf95 ASCL2 GALNS RSPH1 RBCK1 CIMAP1B TAF2 ZHX1 TRAF4 PODXL CANT1 FMOD IL32 TACC2 ACAT2 FOXRED1 EXOSC8 KDM6B KIF1A NADK2 PHYHD1 CACNA1D SIRT3 PLEKHG4 CTR9 AZGP1 SLC25A23 SPIDR CBFA2T3 RAB29 TMEM218 C20orf96 FOXK2 GSC IRF7 ANPEP ZSWIM7 ATP1A4 SLC7A11 TK1 GBP4 MLLT11

Column: 13073_2023_1239_MOESM2_ESM.xlsx-Table_S5-Table_S5_The_reduced_26-gene_HRD_signature_with_importance_values_calculated_using_a_graph_attention_network
Genes (26): PTGES NUP210 SPA17 TSSC4 STK11IP FN3K C16orf95 BCKDHA USP13 ZNF718 PRR15L ASCL2 IL32 CANT1 DTWD2 CACNA1D TMUB2 FXYD5 GSC NPTXR ZNF583 MIF4GD CRACR2B POLG IP6K2 EXT1
